Paper: PMC10349909
Source: Rummagene, which extracts columns of genes from supplementary tables. Genes are given as human symbols even where the study used another organism, and not in the table's order.

Column: v319.xml-Table_1-HMGB_protein
Genes (22): BBX, CIC, HMGB1, HMGB2, HMGB3, HMGXB4, LEF1, MAEL, NSD2, PBRM1, PMS1, SMARCE1, SP100, SRY, SSRP1, TCF7, TFAM, TOX2, TOX3, TOX4, UBTF, WDHD1
